Paper: PMC8125900 (part 1 of 2)
Source: Rummagene, which extracts columns of genes from supplementary tables. Genes are given as human symbols even where the study used another organism, and not in the table's order.

Column: mmc2.csv--Table_S3_WGCNA_module_gene_list_heme_GSEA_intersect_genes_shared_between_C_D_E_in_the_leading_edge_and_signature_used_for_GSEA_anlysis_related_to_figure_3_7B_and_5F_respectively
Caption: modules correlated with both disease severity and time (Figures 3A, 3B, S4C, and S4D; **Table S3**)  Table S3. WGCNA module gene list, heme GSEA intersect genes (shared between C/D/E in the leading edge), and signature used for GSEA anlysis, related to Figures 3, 7B, and 5F, respectively
Genes (360): AATF, ABL2, ABR, ACTN4, AGAP2, AKNA, ANXA11, AP5Z1, ARAF, ARF3, ARHGAP1, ARHGAP25, ARHGAP30, ARHGAP45, ARHGEF2, ARID3B, ATF6B, ATP2A3, ATP6V0B, ATP6V0D1, ATXN1L, B3GNT8, B4GALT1, BCAP31, BCL10, BICRAL, BORCS6, BRD2, BTG1, BTG2, C16orf54, C19orf25, C5AR1, CANT1, CAPZB, CBFA2T3, CBX1, CBX4, CCM2, CD2BP2, CD300LB, CD37, CDC42EP2, CDC42SE1, CELF2, CERS2, CFD, CHD8, CHST15, CLPTM1, CMIP, CMTM7, CNN2, CNPY3, COASY, COPS7A, CORO1A, COTL1, CPTP, CRTC2, CSF2RB, CSK, CTDSP1, CXCR1, CXCR2, CYP27A1, CYTH1, CYTH4, DAPK3, DAZAP2, DCAF15, DCTN1, DDX17, DEAF1, DEDD2, DEF6, DGCR2, DIP2B, DLGAP4, DOCK8, DPF2, DTX2, DUSP6, EDEM1, EFHD2, EFNA4, ELL, EPHB1, ESS2, EWSR1, F8A1, FAF2, FAM120A, FAM120B, FAM174A, FBRS, FBXL18, FCGR3A, FCGR3B, FCHSD1, FCHSD2, FGD3, FLI1, FMNL1, FOS, GNAI2, GNB2, GPR132, GPR155, GPSM3, GRB2, GRK2, H3-3B, HDGFL2, HERPUD1, HLA-E, HM13, IFITM2, IL16, IL6R, IMPDH1, IQCN, IQSEC1, ITGA5, ITM2B, ITPK1, ITPRIP, JUNB, KATNB1, KCNQ1, KCTD13, KDM2A, KDM5C, KDM6B, KIF21B, KLF13, KLF16, KLHL21, LAMP1, LAPTM5, LASP1, LCP2, LEMD2, LILRA1, LIMD2, LITAF, LMBRD1, LRFN1, LRRC25, LSP1, LYN, MAML1, MAN2B2, MAP1LC3A, MAP1S, MAP3K11, MAP7D1, MAPK3, MAPKAPK3, MARK2, MBD1, MBOAT7, MCL1, MEF2D, MEFV, MGAT1, MID1IP1, MIDN, MKNK2, MNT, MOB3A, MON1B, MRTFA, MSL2, MSN, MXD1, N4BP1, NADK, NCF1, NCK2, NDRG3, NEDD9, NFAM1, NFIC, NFYC, NHSL2, NINJ1, NUAK2, NUP214, OTUD1, PAF1, PAK2, PCIF1, PDE4B, PDLIM2, PDPK1, PGAP6, PGLS, PHF2, PIAS4, PIK3CD, PIK3CG, PIK3R5, PILRA, PLAUR, PLEKHA2, PLEKHM1, PLEKHO2, PLPPR2, POLR2C, PPCDC, PPIF, PPP1R11, PPP1R18, PRAF2, PREX1, PRKACA, PRMT2IP, PRR13, PSD4, PSME3, PTGS2, PTPN6, PXN, R3HDM2, RAB11FIP1, RAB14, RAB35, RAB37, RAB3D, RAC2, RALGAPB, RALY, RARA, RASSF3, RASSF5, RBBP5, RBM10, RBM22, RBMXL1, RCSD1, RELA, RER1, RERE, RGS14, RHBDD2, RHOG, RIN3, RNF169, RNF19B, RNF38, RNPEPL1, RPS6KA1, RUNDC1, S100A11, SAFB, SAFB2, SAMD4B, SART1, SCAF1, SCAMP2, SCYL1, SELPLG, SEMA4D, SETD5, SF3B2, SF3B4, SH2B2, SH2B3, SH2D3C, SH3BP5, SH3KBP1, SIGLEC7, SIPA1, SIRPA, SLC23A2, SLC25A11, SLC43A2, SMARCD2, SMCR8, SMPD1, SNAI3, SNN, SNRK, SNX19, SOAT1, SP1, SP2, SPATA2, SPI1, SRPRA, SRSF4, SSU72, ST6GALNAC2, STAT3, STAT5A, STK35, STK40, SUSD6, SYTL3, TACC1, TAGAP, TAPBP, TFEB, TGFB1, TGFBR2, TGOLN2, THEMIS2, TLE3, TMBIM6, TMCC3, TMEM127, TMEM154, TMEM184B, TNFAIP1, TNFAIP2, TNFRSF10C, TNFRSF1A, TNFRSF1B, TRAF7, TRAPPC9, TRIM11, TRIM8, TSC22D4, TSEN34, TXNIP, UBA1, UBN1, UBOX5, USF2, USP10, USP22, VASP, VAV1, VEZF1, VPS18, VPS37B, VSIR, WAS, WBP1L, WDR1, WIPF1, WIPF2, XKR8, YWHAB, ZBTB17, ZBTB48, ZC3H18, ZDHHC18, ZFP36, ZFP36L1, ZFTRAF1, ZFYVE27, ZNF467, ZNF524, ZNF646, ZNF687, ZNF710, ZNF865, ZSWIM4

Column: mmc2.csv--Unnamed_1
Genes (1973): A3GALT2, ABAT, ABCA1, ABCA2, ABCA7, ABCC2, ABCC6, ABCD1, ABCG1, ABHD12B, ABHD16A, ABHD3, ABHD4, ABHD5, ABHD8, ABI1, ACAP1, ACAP2, ACIN1, ACOT13, ACOT8, ACOX1, ACOXL, ACP3, ACP6, ACSL1, ACSL3, ACSL4, ACSS2, ACSS3, ACTA2, ACTB, ACTG1, ACTMAP, ACTN1, ACTR2, ACVR1B, ADAM10, ADAM19, ADAM8, ADAMTS2, ADAMTSL4, ADAP1, ADCY4, ADGRE2, ADGRG3, ADM, ADM2, ADPGK, AFF4, AFG2B, AGPAT1, AGPAT2, AGTRAP, AHCTF1, AIG1, AIM2, AK4, AKAP10, AKAP13, AKIRIN1, AKIRIN2, AKTIP, ALAS1, ALDH1A2, ALDH1L2, ALDH3B1, ALDOA, ALOX15B, ALOX5, ALOX5AP, ALPK1, ALPK3, ALPL, AMD1, AMN1, AMPH, ANAPC13, ANKDD1A, ANKRD13A, ANKRD22, ANKRD34B, ANKRD6, ANKS1A, ANP32A, ANPEP, ANTXR2, AOAH, AP1G1, AP3B1, AP3B2, AP3S2, AP5B1, APAF1, APBB1IP, APBB3, APC, APH1B, APLP2, APOBEC3A, APOBEC3B, APOBR, APPL2, AQP9, ARB2A, ARF5, ARFGAP3, ARFIP1, ARHGAP19, ARHGAP24, ARHGAP26, ARHGDIB, ARHGEF11, ARHGEF17, ARHGEF40, ARID3A, ARID5A, ARK2N, ARL11, ARL6IP6, ARL8A, ARLN, ARMC7, ARMH2, ARNT, ARPC1A, ARPC1B, ARPC2, ARPC4, ARPC4-TTLL3, ARPC5, ARSB, ARSD, ARSG, ASAH1, ASB8, ASL, ASPRV1, ATF6, ATF7, ATG13, ATG7, ATP11A, ATP2A1, ATP6AP1, ATP6AP2, ATP6V0A1, ATP6V0E1, ATP6V1A, ATP6V1B2, ATP6V1C1, ATP7B, ATP8B3, ATP9A, ATXN1, ATXN7L3, AURKAIP1, AVL9, B3GALT4, B3GNT5, B4GALT4, B4GALT5, B9D2, BACH1, BAD, BASP1, BAZ2B, BBC3, BCAS3, BCKDK, BCL2L11, BCL3, BCL6, BCLAF3, BCORL1, BEND7, BEST1, BET1L, BICD2, BICDL2, BID, BIK, BIN2, BIN3, BKGD, BLTP1, BLTP3B, BLZF1, BMAL1, BNIPL, BOD1L1, BORCS8, BRAP, BRI3, BRMS1, BRPF3, BRWD3, BST1, BTBD19, BTN2A1, BTNL8, C10orf105, C14orf119, C14orf93, C18orf32, C19orf38, C1GALT1C1, C1QB, C1QC, C1R, C1RL, C1orf122, C1orf226, C2orf68, C3AR1, C3orf62, C6orf89, C9orf72, CA12, CAB39, CACNA1E, CADM4, CALM3, CAMKK1, CAMTA2, CAP1, CAPG, CAPN1, CAPN13, CAPNS1, CAPNS2, CARD16, CARD19, CARD8, CARS1, CARS2, CASP1, CASP4, CASP5, CASP8, CASP9, CAST, CATIP, CBS, CCDC125, CCDC126, CCDC13, CCDC149, CCDC159, CCDC17, CCDC174, CCDC28A, CCDC30, CCDC69, CCDC71L, CCDC9, CCDC93, CCNA1, CCND3, CCNG2, CCNJL, CCNL1, CCPG1, CCRL2, CCT5, CD14, CD151, CD163, CD164, CD300LF, CD53, CD55, CD63, CD82, CDA, CDC123, CDC25C, CDC37, CDC42EP3, CDC42EP4, CDC50A, CDC73, CDH23, CDH26, CDK14, CDK5R1, CDKL5, CDKN2B, CDS2, CEACAM1, CEACAM3, CEACAM4, CEBPA, CEBPB, CEBPD, CEMIP2, CEP170, CEP19, CEP295NL, CEP63, CEP97, CERT1, CES1, CFAP45, CFAP54, CFAP58, CFAP70, CFAP92, CFLAR, CFP, CGAS, CHD2, CHD7, CHFR, CHIC2, CHMP1A, CHMP1B, CHMP2A, CHMP2B, CHMP5, CHPF2, CHRFAM7A, CHRNA10, CHRNA7, CHST8, CHSY1, CIDEB, CINP, CITED4, CKLF, CKLF-CMTM1, CLASP1, CLDN9, CLEC18A, CLEC18B, CLEC18C, CLEC1A, CLEC4A, CLEC7A, CLIC1, CLIP1, CLN3, CLP1, CLTC, CMTM1, CMTM2, CMTM6, CNEP1R1, CNGA4, CNIH4, CNOT8, CNTNAP3, CNTNAP3B, COA1, COL18A1, COL7A1, COL9A3, COLGALT1, COMMD5, COP1, COPA, COPB1, COPB2, COPE, COPG1, COQ10B, COQ2, COQ8B, COX15, COX5B, COX8A, CPD, CPEB2, CPEB3, CPNE1, CPNE2, CPSF2, CPT2, CR1, CRABP2, CRACD, CRACDL, CRACR2B, CRADD, CREB5, CREBRF, CRISPLD2, CRK, CRLF3, CRNKL1, CRYBG1, CSF1, CSF2RA, CSF3R, CSGALNACT1, CSNK1A1, CSRP1, CST7, CSTB, CTBP2, CTBS, CTDP1, CTNNA1, CTNNB1, CTNS, CTSA, CTSD, CTSS, CTSZ, CUEDC1, CUL4B, CUX1, CWC25, CXCL1, CXCL16, CXCR4, CXorf38, CYB5R1, CYB5R4, CYBA, CYBC1, CYP19A1, CYP1B1, CYP26C1, CYP4F2, CYP4F3, CYRIA, CYRIB, CYTH2, CYTIP, DAAM2, DACH1, DAD1, DAPK1, DAPP1, DBN1, DBNL, DCAF4L1, DCPH1, DCTN2, DCTN3, DCUN1D3, DDAH2, DDIAS, DDIT3, DDX59, DECR1, DEDD, DEGS1, DENND10, DENND1A, DENND3, DENND5A, DEPP1, DGAT1, DGAT2, DGKD, DGKG, DGLUCY, DHCR24, DHRS12, DHRS13, DHRS7, DHRS7B, DHRS9, DHRSX, DHTKD1, DHX34, DHX8, DICER1, DISC1, DLC1, DMXL2, DNAAF11, DNAJB12, DNAJB6, DNAJC3, DNAJC5, DNASE1, DNASE1L1, DNASE2, DNM2, DNTTIP1, DOCK2, DOCK4, DOCK6, DOK1, DOK3, DOP1B, DPP8, DPY19L3, DPYD, DR1, DRC8, DRICH1, DSC2, DSE, DUSP1, DUSP18, DUSP22, DVL3, DYNC1LI1, DYNC1LI2, DYNLT1, DYSF, E2F3, EAF1, EBLN2, ECE1, ECHDC3, EDEM2, EDEM3, EFCAB12, EFCAB8, EFEMP2, EGLN1, EHD1, EID3, EIF4E3, EIF4G2, ELF2, ELMO1, ELMO2, ELOVL1, ELOVL5, EMC7, ENTPD1, EPAS1, EPC2, EPG5, EPHB4, EPS15, ERI1, ERICH1, ERO1A, ERP44, ERV3-1, ESRRA, ETS2, EVA1B, EVI2B, EXOC1, EXOC7, EXOC8, EXOSC4, EXT1, EYS, EZH1, F11R, F12, F2RL1, F8A2, F8A3, FADD, FAM114A1, FAM120AOS, FAM131A, FAM174B, FAM177A1, FAM194C, FAM209A, FAM20C, FAM217B, FAM219A, FAM241A, FAM32A, FAM53C, FAM89B, FAP, FAR2, FAS, FBN2, FBXL13, FBXL19, FBXL3, FBXL5, FBXO33, FBXO38, FBXW2, FCER1G, FCGR1A, FCGR2A, FCGR2B, FEM1C, FERMT3, FES, FEZ2, FFAR3, FGF13, FGGY, FGL2, FGR, FHIP2A, FHL3, FHOD1, FIG4, FKBP15, FKBP1A, FKBP1C, FKBP9, FLCN, FLII, FLOT1, FLOT2, FLT3, FMR1, FNDC3A, FNDC3B, FNIP1, FNTB, FOLR3, FOSL2, FOXN2, FPR1, FPR2, FRAT1, FRAT2, FRMD3, FRMD4B, FSTL4, FUT7, FXR2, FXYD6, G0S2, G6PD, GAA, GAB1, GAB2, GABRR2, GADD45G, GALC, GALK1, GALNS, GALNT14, GALNT2, GALNT3, GALNT4, GALNT7, GAS6, GATAD2A, GBA1, GBA2, GBE1, GBGT1, GCA, GDAP2, GDPD3, GGT1, GGTLC2, GHRL, GIT2, GK, GK3, GLA, GLB1, GLE1, GLIPR1, GLIPR2, GLIS2, GLRX, GLT1D1, GLTP, GLYR1, GM2A, GMCL1, GMPR2, GNA13, GNA15, GNAI3, GNAQ, GNB1, GNB4, GNG10, GNG5, GNS, GOLGA1, GOLGA2, GOLGA5, GOLGA7, GOLM2, GOLPH3, GPANK1, GPAT3, GPD2, GPER1, GPR107, GPR108, GPR137, GPR27, GPR42, GRAMD1A, GRIPAP1, GRK6, GRN, GSK3B, GSN, GTF2A1, GTF2H2, GTF2H2C, GTPBP1, H1-6, H2AC6, H2BC18, H2BC21, H3-3A, H3-5, H4C14, H4C15, H4C4, H4C8, H6PD, HACD4, HADHB, HAPSTR1, HARBI1, HARS2, HAUS4, HCAR2, HCAR3, HCK, HCLS1, HDAC4, HDAC5, HEBP2, HECW2, HERC3, HERPUD2, HEXB, HGF, HHEX, HIF1A, HIF1AN, HINT3, HIP1, HIPK2, HIPK3, HIRA, HIVEP1, HK2, HLA-G, HLX, HMGCR, HMGN2, HNRNPC, HNRNPH3, HNRNPLL, HOMER3, HORMAD1, HPCAL1, HPD, HPN, HPSE, HRH2, HS1BP3, HSD17B11, HSD17B13, HSDL2, HSPA1A, HSPA1B, HSPA1L, HSPA5, HSPA6, HSPBAP1, HTATIP2, HTRA2, HYAL2, HYCC2, ICAM1, IER3, IFI30, IFITM10, IFNAR1, IFNAR2, IFNGR2, IFRD1, IFT56, IGFBP2, IGSF6, IK, IKBIP, IKBKG, IL10RB, IL13RA1, IL17RA, IL18RAP, IL1B, IL1R1, IL1R2, IL27, IL4R, ILK, INAFM1, ING1, INHBB, INPP5A, INPP5D, INPPL1, INSC, INSL3, INTS3, INTS8, IP6K1, IPMK, IPPK, IQCE, IQGAP1, IQGAP2, IRAG1, IRAK2, IRAK4, IRF2BPL, IRF9, IRS2, IST1, ISY1, ITCH, ITFG1, ITGA1, ITGA7, ITGAD, ITGB2, ITPKC, ITSN2, IVNS1ABP, IWS1, JAG1, JAK2, JAK3, JAML, JDP2, JKAMP, JMJD1C, JMJD6, JPT1, JUN, KAT6A, KATNIP, KAZN, KBTBD2, KBTBD7, KCND1, KCNE3, KCNE5, KCNH3, KCNJ15, KCNJ2, KCNK7, KCNN3, KCTD2, KCTD21, KCTD5, KDM1B, KDM3B, KDM5A, KDM5B, KDM6A, KHNYN, KIAA0232, KIAA0319, KIAA0319L, KIAA0513, KIAA0825, KIAA2013, KIDINS220, KIF13A, KIF1C, KIF27, KIF3C, KIN, KL, KLC1, KLF6, KLF7, KLHDC8B, KLHL12, KLHL18, KLHL2, KLHL8, KLLN, KMT2E, KRAS, KREMEN1, KRT23, KY, LACTB, LAMP2, LAMTOR1, LAMTOR4, LAPTM4A, LARP4B, LAT2, LATS2, LBR, LCOR, LCP1, LDLR, LETM2, LHFPL2, LHX4, LILRA2, LILRA5, LILRA6, LILRB2, LILRB3, LILRB5, LIMK1, LIMK2, LIN7A, LINGO3, LIPN, LMAN2, LMNB1, LMO2, LMO4, LMTK1, LMTK2, LOC102723475, LOC102724594, LONRF1, LONRF3, LOXHD1, LOXL1, LPCAT2, LPCAT3, LPGAT1, LPP, LRG1, LRMDA, LRPAP1, LRRC37B, LRRC4, LRRFIP1, LRRK1, LRRK2, LRSAM1, LRWD1, LSM10, LSMEM1, LST1, LTB4R, LTBR, LXN, LY6G5C, LY96, LYPLA1, LYRM1, LYST, LYVE1, MAB21L3, MACROH2A1, MAD2L2, MADCAM1, MAEA, MAK, MAML3, MANBA, MANSC1, MAP2K1, MAP2K4, MAP3K1, MAP3K2, MAP3K5, MAP3K8, MAP4K4, MAPK13, MAPKAPK2, MAPRE1, MAPRE3, MARCHF5, MARCHF7, MARCKS, MARK4, MARS1, MAU2, MAX, MBD4, MBOAT1, MCM9, MCMBP, MCTP2, MDM2, ME2, MED11, MED18, MED20, MED28, MED8, MEF2B, MEGF9, MEMO1, MERTK, METRNL, METTL22, MFAP3, MFN1, MGAM, MGST2, MIA2, MICAL1, MIEN1, MILR1, MITF, MKLN1, MKNK1, MLF2, MLKL, MLLT1, MLX, MME, MMP25, MNDA, MOB1A, MOSPD2, MPDU1, MPP7, MPPE1, MPST, MPZ, MPZL2, MRPL28, MS4A4A, MSL1, MSRA, MSRB1, MSRB2, MSRB3, MT1F, MT2A, MTCH1, MTF1, MTFMT, MTG2, MTHFS, MTMR10, MTMR14, MTMR3, MTMR4, MTMR6, MTX1, MUC1, MVP, MXD3, MYADM, MYBPC3, MYH9, MYL12A, MYLIP, MYO10, MYO5A, MYO7B, NAA60, NAB1, NABP1, NACC2, NADSYN1, NAGK, NAIF1, NAMPT, NANS, NAPA, NAV3, NBN, NBPF10, NBPF14, NBR1, NCBP3, NCF2, NCF4, NCKAP1L, NCKAP5L, NCLN, NCOA1, NCOA2, NCOA6, NCOR1, NCSTN, NDRG1, NDST1, NDUFAF1, NDUFB6, NDUFS2, NECAB2, NECAP1, NECTIN2, NEK6, NEK7, NEU1, NEXN, NF1, NFE2L2, NFIL3, NFKB1, NFKB2, NFKBIA, NFKBIB, NFKBID, NFKBIL1, NFKBIZ, NFYA, NHS, NIBAN1, NICOL1, NIN, NIPA2, NIT1, NKAPL, NKIRAS2, NLGN3, NLRP12, NLRP3, NLRP6, NLRX1, NME6, NME8, NMNAT1, NOD2, NOL3, NOP10, NOS1AP, NOTCH2NLA, NOXRED1, NPEPL1, NPEPPS, NPL, NPTN, NR1H2, NR3C1, NR6A1, NRBF2, NRDE2, NRN1, NSD1, NSF, NSFL1C, NSMAF, NSUN7, NT5C2, NT5C3A, NT5DC3, NT5DC4, NTNG2, NTSR1, NUDT16, NUDT18, NUFIP2, NUMB, NUP153, NUP50, NUP58, OGA, OGDH, OLAH, OMG, OPLAH, OPRL1, OR52K1, OR52K2, ORAI2, ORAI3, OS9, OSBPL11, OSBPL2, OSBPL8, OSCAR, OSGIN1, OSGIN2, OSM, OSTF1, OSTM1, OTUD5, OTX1, OXER1, P2RX1, P2RY13, P4HA2, PABPC1L, PACSIN2, PADI2, PAFAH1B1, PAFAH1B2, PAG1, PAK1, PAN3, PANK2, PAPOLG, PAQR6, PARP4, PARP8, PARVG, PBLD, PCGF3, PCNX1, PCSK9, PCYT1A, PDCD6IP, PDE1B, PDE2A, PDK3, PDLIM5, PDLIM7, PDXK, PDZD8, PEAK3, PELI1, PELI2, PELO, PER1, PFKFB3, PFKFB4, PGAM1, PGAM4, PGK1, PGM1, PGM2, PGS1, PHAF1, PHC2, PHF20L1, PHF21A, PHF23, PHKA2, PHLPP1, PIAS1, PIGB, PIK3CB, PIKFYVE, PIM3, PIP4P2, PIPOX, PITPNA, PJA2, PKNOX1, PLAGL1, PLAU, PLB1, PLEK, PLEKHB2, PLEKHF2, PLEKHJ1, PLEKHM2, PLEKHM3, PLIN3, PLIN4, PLIN5, PLK2, PLK3, PLOD1, PLP2, PLPP3, PLSCR2, PLXDC2, PLXNA2, PLXNC1, PNPLA1, POC1A, POLD3, POLD4, POR, POU2F1, POU5F1, PPCS, PPFIA1, PPID, PPM1D, PPM1H, PPM1M, PPP1R10, PPP1R12B, PPP1R12C, PPP1R15A, PPP1R15B, PPP1R21, PPP1R3B, PPP1R3D, PPP2CA, PPP2R2A, PPP4C, PPP4R1, PPP6C, PPT1, PRAM1, PRCP, PRDM10, PRDM5, PRDM8, PRDX3, PRELID1, PRKAG1, PRKAR1A, PRKCB, PRKCD, PRMT5, PROK2, PRPF18, PRR14, PRR14L, PRR7, PRRG4, PRUNE1, PSAP, PSEN1, PSENEN, PSMB3, PSMC1, PSMD13, PSMD7, PSME3IP1, PSRC1, PTAR1, PTBP3, PTEN, PTPN12, PTPRE, PTPRJ, PTPRN2, PTTG1IP, PTTG2, PURB, PXYLP1, PYCARD, PYGL, PYGM, QKI, QPCT, QTMAN, RAB10, RAB11A, RAB19, RAB1A, RAB1B, RAB20, RAB21, RAB24, RAB2A, RAB32, RAB33B, RAB36, RAB3GAP1, RAB43, RAB5C, RAB5IF, RAB7A, RAB8B, RABAC1, RABGEF1, RAC1, RAD21, RALB, RALGAPA2, RAMAC, RAP1GAP2, RAP2C, RAPGEFL1, RASA2, RASGEF1A, RASGRP4, RBM23, RBM33, RBM47, RBM5, RBMS1, RBP7, RBPJ, RC3H1, RCBTB2, RCOR1, RCVRN, RDH5, REEP3, REL, RELB, RELT, REM2, RENBP, REPS2, RESF1, RFC2, RFFL, RFX2, RGL3, RGS19, RGS2, RGS3, RHOA, RHOB, RIC1, RICTOR, RILPL1, RILPL2, RIN1, RIPK3, RIPOR2, RIT1, RLF, RLIM, RMI1, RNASE1, RNASEK, RNF111, RNF122, RNF13, RNF130, RNF135, RNF141, RNF144B, RNF145, RNF146, RNF149, RNF166, RNF167, RNF181, RNF185, RNF20, RNF24, RNF34, RNF41, RNPEP, ROPN1L, RP2, RPH3A, RPN1, RPS19BP1, RPS6KA3, RRAGC, RRAGD, RRBP1, RRM2B, RRP12, RSBN1, RSBN1L, RSPH14, RSPH3, RSPH9, RSPRY1, RSRP1, RTF1, RTF2, RTN2, RTN3, RTN4, RYBP, S100A4, S100A6, S1PR4, SAMD15, SAMD8, SAMD9, SAMTOR, SAP30BP, SAP30L, SAT1, SBF2, SBNO2, SCAF11, SCAND1, SCARF1, SCN1B, SCN5A, SCN9A, SCNM1, SDCBP, SDF2, SDHB, SEC22B, SEC24A, SEC24D, SEC61B, SEL1L, SELENOF, SELENOT, SEMA3B, SEMA4A, SEMA4B, SEMA6A, SEMA6B, SENP2, SEPHS2, SERAC1, SERP1, SERPINA1, SERTAD1, SERTAD3, SESN2, SETDB1, SETX, SFT2D1, SGTB, SH3BGRL3, SH3BP2, SH3BP5L, SH3GLB1, SH3PXD2B, SH3RF3, SHC1, SHKBP1, SHOX2, SHROOM4, SIGLEC11, SIGLEC14, SIGLEC5, SIGLEC9, SIPA1L1, SIPA1L2, SIRPB1, SIRPB2, SIRPD, SIRT6, SIRT7, SKAP2, SLA, SLC10A3, SLC11A1, SLC12A6, SLC12A8, SLC15A3, SLC15A4, SLC16A3, SLC16A5, SLC16A6, SLC17A5, SLC1A3, SLC22A1, SLC24A4, SLC25A44, SLC26A8, SLC2A14, SLC2A3, SLC31A1, SLC31A2, SLC35A2, SLC35A5, SLC35F5, SLC38A10, SLC39A1, SLC39A3, SLC39A7, SLC49A3, SLC49A4, SLC4A1AP, SLC51A, SLC5A9, SLC66A1, SLC67A1, SLC67A2, SLC68A1, SLC6A12, SLC6A6, SLC71A1, SLC71A2, SLC7A11, SLC8A1, SLC9A1, SLC9A8, SLCO3A1, SLCO4A1, SLFN12, SLIT1, SLMAP, SLX4IP, SMAD1, SMARCD3, SMCHD1, SMCO4, SMG5, SMG8, SMIM29, SMIM3, SMNDC1, SMPDL3B, SMURF1, SNAP23, SNAP29, SNORC, SNRNP35, SNTB2, SNW1, SNX1, SNX10, SNX11, SNX18, SNX27, SNX32, SOCS3, SOD2, SOFU1, SOS2, SOWAHD, SP3, SPACA6, SPACDR, SPAG9, SPART, SPATA1, SPATA2L, SPATA6, SPATC1, SPG11, SPG21, SPINT1, SPINT2, SPOPL, SPPL2A, SPPL3, SPRED2, SPRY3, SPTLC1, SPTLC2, SPTY2D1, SQOR, SRA1, SRBD1, SRF, SRGAP1, SRGAP2, SRGAP2B, SRGAP2C, SRSF9, SSH1, SSH3, ST14, ST3GAL2, ST3GAL4, ST3GAL6, ST8SIA4, STAC3, STAM2, STAMBP, STARD10, STARD3, STARD3NL, STARD8, STAT5B, STEAP4, STIM1, STK17B, STK24, STK3, STK4, STON1, STRADA, STRN, STS, STX10, STX11, STX12, STX16, STX3, STX4, STX5, STX6, STXBP2, STXBP5, STYXL1, SULT1A1, SULT1A2, SULT1B1, SUOX, SUPT20H, SVIL, SYK, SYN2, SYNJ1, TACC3, TADA2B, TADA3, TAF10, TAF12, TAF8, TAFA2, TANC2, TAOK1, TAOK3, TASL, TBC1D1, TBC1D10B, TBC1D2, TBC1D3, TBC1D3B, TBC1D3C, TBC1D3D, TBC1D3E, TBC1D3F, TBC1D3G, TBC1D3H, TBC1D3I, TBC1D3K, TBC1D3L, TBC1D5, TBC1D7, TBCC, TBKBP1, TCF7L2, TCN2, TDP2, TECPR2, TENM1, TESK2, TET2, TET3, TFIP11, TG, TGFA, TGFBR1, THBD, THBS3, THOC5, TIFA, TIGAR, TIMP1, TIMP2, TIPE2, TIRAP, TK2, TKT, TLE4, TLK1, TLN1, TLR1, TLR10, TLR2, TLR4, TLR5, TLR6, TLR8, TLR9, TM6SF1, TM9SF1, TM9SF2, TM9SF4, TMBIM4, TMC4, TMCO6, TMED2, TMED5, TMED8, TMEM11, TMEM115, TMEM119, TMEM120A, TMEM121B, TMEM131L, TMEM150B, TMEM164, TMEM167B, TMEM169, TMEM185B, TMEM234, TMEM252, TMEM260, TMEM272, TMEM33, TMEM43, TMEM45B, TMEM50A, TMEM70, TMEM71, TMEM88, TMEM91, TMEM92, TMIGD3, TMLHE, TMOD2, TMOD3, TMPPE, TMSB4X, TMT1B, TMTC1, TMUB2, TMX4, TNFAIP6, TNFRSF12A, TNFSF13, TNFSF14, TNIP2, TNK2, TNNI2, TNNT1, TNNT3, TNPO3, TOLLIP, TOM1, TOMM40L, TOP3A, TOR1A, TOR1AIP1, TOR1AIP2, TOR2A, TOR4A, TOX4, TP53I11, TP53INP1, TPCN2, TPD52L2, TPM3, TPP1, TPST1, TPST2, TRABD, TRAPPC1, TRAPPC14, TRAPPC5, TREM1, TREML2, TRIB1, TRIM25, TRIM33, TRIM7, TRIM9, TRIOBP, TRIP6, TRPC4AP, TRPM6, TRPV4, TSC22D3, TSHZ3, TSPAN14, TSPAN2, TSSK4, TST, TTLL3, TUBA1A, TUBA1B, TUBA1C, TUBA4A, TUFT1, TUG1, TUSC2, TUT7, TVP23B, TWF2, TXNDC12, TXNDC2, TXNL4B, TXNRD1, TYROBP, U2AF1, UBASH3B, UBC, UBE2A, UBE2C, UBE2D1, UBE2G1, UBE2J1, UBE2J2, UBE2L3, UBE2Q1, UBE2R2, UBE4A, UBLCP1, UBTD1, UBXN2B, UEVLD, ULK1, UNC119, UPB1, UPK3B, UQCRHL, USB1, USF3, USP3, USP35, USP38, USP4, USP49, USP6, USP8, VAMP3, VAPA, VCP, VCPKMT, VDR, VIM, VIPAS39, VMA12, VMP1, VNN2, VPS16, VPS25, VPS39, VPS4B, VRK3, VSIG4, VTI1A, VWA7, WDFY2, WDFY3, WDFY4, WDR37, WDR47, WHR1, WLS, WRAP73, WSB2, WTAP, XIAP, XKR3, XPO6, XRN1, XRN2, YIF1B, YIPF1, YIPF4, YKT6, YME1L1, YTHDF3, YWHAE, YWHAZ, ZBED1, ZBTB16, ZBTB18, ZBTB34, ZBTB37, ZBTB47, ZBTB7B, ZC3H10, ZC3H11A, ZC3H11B, ZC3H3, ZC3H7A, ZDHHC12, ZDHHC17, ZDHHC19, ZDHHC5, ZDHHC7, ZEB2, ZFPL1, ZFYVE1, ZFYVE16, ZMAT5, ZMPSTE24, ZMYND15, ZNF106, ZNF117, ZNF143, ZNF148, ZNF18, ZNF200, ZNF207, ZNF213, ZNF222, ZNF230, ZNF281, ZNF282, ZNF292, ZNF319, ZNF333, ZNF33A, ZNF341, ZNF350, ZNF366, ZNF396, ZNF397, ZNF429, ZNF438, ZNF445, ZNF486, ZNF487, ZNF516, ZNF552, ZNF586, ZNF592, ZNF622, ZNF630, ZNF641, ZNF697, ZNF701, ZNF776, ZNF787, ZNF839, ZNG1F, ZSWIM6, ZXDC, ZYX

Column: mmc2.csv--Unnamed_2
Genes (959): ABCB10, ABCC4, ABCC5, ABCG2, ACADVL, ACHE, ACKR1, ACKR2, ACO2, ACP1, ACP5, ACSL6, ACTR10, ADD1, ADD2, ADIPOR1, AGBL5, AGO2, AGPAT3, AHSP, AIDA, AK1, AK7, AKAP8L, AKR1E2, AKT1S1, AKT2, ALAD, ALAS2, ALDH5A1, ALKBH5, AMFR, ANK1, ANKH, ANKLE1, ANKRD17, ANKRD9, ANP32B, ANXA7, AP2A1, AP2B1, AP2M1, AP2S1, APOBEC3C, AQP1, ARHGAP42, ARHGEF12, ARHGEF37, ARIH1, ARIH2, ARL4A, ARL6IP1, ARMC8, ARRDC2, ART4, ASCC2, ASH2L, ATF4, ATG14, ATG2B, ATG4D, ATG9A, ATOSB, ATP1B2, ATP23, ATP5F1B, ATP5F1E, ATP5MF, ATP6V0C, ATP7A, AUH, AURKA, B4GALT3, BABAM1, BAG1, BAG6, BARD1, BBOF1, BBS7, BCAM, BCL2L1, BCL2L13, BECN1, BIRC2, BLOC1S6, BLVRB, BMP2K, BNIP3L, BPGM, BPTF, BRAF, BRD4, BRIP1, BRK1, BRSK1, BSDC1, BSG, BTF3, C11orf58, C1D, C1orf116, C21orf58, C4A, C4B, C5orf22, C8orf88, C9orf153, C9orf40, C9orf78, CA1, CA2, CA3, CA8, CAMK1D, CAPN5, CAPRIN2, CARHSP1, CARM1, CASTOR2, CAT, CCDC117, CCDC124, CCDC15, CCNB1, CCNDBP1, CCNG1, CCNI, CCS, CD2AP, CD9, CDC27, CDC34, CDC42BPA, CDC42EP1, CDC7, CDH1, CDIPT, CDK12, CDK16, CDK2AP1, CDK8, CDKL1, CDKN2C, CDV3, CDYL, CENPE, CENPI, CENPU, CEP20, CEP295, CEP76, CETN2, CHAC2, CHID1, CHMP4B, CHP1, CHPT1, CHST2, CISD2, CITED2, CIZ1, CKAP2, CKAP5, CLCN3, CLEC16A, CLIC2, CLPB, CLPX, CLTB, CMAS, CMBL, CMPK1, CNIH3, CNOT6, CNPPD1, CNTLN, COPS3, COPZ1, COX6B1, COX7A2L, CPOX, CR1L, CRAT, CREBL2, CREG1, CRLS1, CSDE1, CSNK2A1, CTNNAL1, CTSB, CTSE, CUL4A, CYB5A, CYB5R3, CYBRD1, DAP, DCAF10, DCAF11, DCAF12, DCAF6, DCAF8, DCK, DCLRE1B, DCUN1D1, DDB1, DDI2, DDX6, DENND4A, DEPDC1, DHX29, DHX40, DIAPH3, DIPK2A, DLGAP5, DMTN, DNA2, DNAH14, DNAJA2, DNAJA4, DNAJB2, DNAJB4, DNAJC6, DOHH, DPCD, DPM2, DYNLL1, DYNLL2, DYRK1B, DYRK3, E2F2, E2F4, ECSIT, ECT2, EDIL3, EGR1, EIF1, EIF1B, EIF2AK1, EIF2AK4, EIF3B, EIF3J, EIF4EBP2, EIF4G1, EIF5, EIF5A, EIF5AL1, ELOB, ELOF1, ELOVL6, EMC3, EMID1, ENDOD1, ENSA, ENTPD5, EPB41, EPB42, EPOR, ERFE, ERGIC3, ERMAP, ETFA, EVI5, EVPL, EZH2, FAHD1, FAM117A, FAM13B, FAM149B1, FAM204A, FAM20B, FAM3A, FAM50A, FANCB, FAT1, FAXDC2, FBXL4, FBXO30, FBXO34, FBXO7, FBXO9, FBXW4, FBXW7, FCHO2, FDFT1, FECH, FEM1A, FGFR1OP2, FHDC1, FHL2, FIS1, FITM1, FKBP1B, FKBP8, FLACC1, FN3K, FNBP1L, FOXJ2, FOXO3, FOXO3B, FOXO4, FRMD4A, FRYL, FUNDC2, FURIN, FZD5, FZR1, GABARAPL2, GADD45GIP1, GALNT10, GALNT5, GALNT6, GAPVD1, GAS2L3, GATA1, GCAT, GCLC, GCLM, GET3, GFI1B, GFOD2, GFUS, GHITM, GID4, GID8, GLRX5, GLUL, GMPR, GNA12, GNAS, GNL3L, GOLIM4, GOLPH3L, GPLD1, GPR146, GPS2, GPSM2, GPX4, GREM1, GRINA, GSE1, GSK3A, GSKIP, GSPT1, GUCD1, GUK1, GYPA, GYPB, GYPC, GYPE, H1-0, H2AC20, H2AC25, H2AJ, H2AZ2, H2BC26, H4C13, H4C3, HACD1, HADHA, HAGH, HBA1, HBA2, HBB, HBD, HBG1, HBG2, HBM, HBQ1, HBS1L, HBZ, HDAC2, HDAC6, HDGF, HDLBP, HEBP1, HECTD3, HECTD4, HEMGN, HEPACAM2, HERC1, HES6, HEXIM1, HIGD1A, HIPK1, HK1, HMBS, HMMR, HP1BP3, HPS1, HYAL3, IBA57, ICAM4, IFIT1B, IFRD2, IFT122, IFT52, IGF2, IGF2BP2, IL40, ING2, INPP5K, ISCA1, ISCU, ITLN1, ITSN1, JAZF1, JSRP1, JTB, JUND, KANK2, KAT2B, KATNAL1, KATNBL1, KCNH2, KCTD9, KEL, KIAA1191, KIAA1586, KIF15, KIF18A, KIF24, KLC3, KLF1, KLF3, KLHDC10, KLHDC2, KLHDC8A, KNL1, KNTC1, KPNA1, KPNA4, KPNA6, KRT1, LARP1, LEPR, LGALS3, LHPP, LIN54, LNX2, LPIN2, LRRC2, LRRC75A, LRRC8A, LRRN2, LSM1, LSM12, LSM14A, LTBP2, LYL1, LZIC, LZTFL1, MACO1, MAF1, MAFK, MAMLD1, MAN2A1, MAOA, MAP2K3, MAP2K7, MAP4K5, MARCHF2, MARCHF3, MARCHF6, MARCHF8, MARF1, MARK3, MAT2B, MAZ, MBNL1, MBNL3, MBOAT2, MCOLN1, MED16, MED25, MELK, MFHAS1, MFSD2B, MIB1, MICAL2, MICALL2, MIMS2, MINPP1, MKRN1, MLXIP, MOB1B, MOB2, MOSPD1, MPC2, MPP1, MRC2, MRFAP1, MRPS15, MRPS16, MST1, MTURN, MXD4, MXI1, MYG1, MYH10, MYL4, MZT2B, NAA50, NACA, NAP1L4, NAPG, NARS1, NBAS, NCEH1, NCOA4, NDUFA2, NDUFAF3, NDUFS7, NDUFV3, NEDD4L, NEIL2, NFIA, NFIX, NGRN, NINJ2, NME4, NPRL3, NRIP3, NRXN3, NSD2, NSUN3, NT5M, NTAN1, NUCB1, NUDT1, NUDT4, NUDT4B, NUP98, NUSAP1, NUTF2, OAT, OAZ1, ODAD4, ODC1, OPA1, OPTN, OR2T8, OR2W3, ORMDL3, OSBP2, OST4, OTUD7B, OXSR1, PA2G4, PABIR1, PABIR2, PABPC1, PABPC3, PAGE2B, PAIP1, PAIP2, PANK3, PAQR9, PARPBP, PBX1, PCBP2, PCDH1, PCGF5, PCM1, PCMTD1, PCMTD2, PCNP, PCNT, PCSK1N, PCTP, PDCD10, PDCL, PDE4D, PDHX, PDZK1IP1, PEAK1, PET100, PGM2L1, PHF7, PHLPP2, PHOSPHO1, PI4K2A, PI4KB, PIGC, PIGQ, PIM1, PINK1, PIP4K2A, PIP5K1B, PIP5KL1, PITHD1, PKD1L3, PLBD2, PLCL2, PLEK2, PLSCR4, PLVAP, PNP, PNPLA2, PNPLA6, PNRC1, POC1B, POLA1, POLL, POLR1D, POLR2J, POLR3C, POP7, PPM1A, PPME1, PPOX, PPP1CB, PPP1R9B, PPP2R5B, PPP3CB, PPP3R1, PPP6R1, PRDX1, PRDX2, PRDX5, PRDX6, PRELID2, PRELID3B, PRPSAP2, PRR5, PSMD2, PSME4, PSMF1, PTGES3, PTMS, PTOV1, PTP4A2, PTPRA, PTPRF, PTRHD1, QSER1, QSOX2, R3HDM4, RAB11B, RAB2B, RAB3IL1, RAB3IP, RAB4A, RAB5B, RAB6A, RAB6B, RABGAP1L, RAD23A, RALBP1, RALGDS, RANBP10, RANBP9, RAP1GAP, RAP2A, RASL11A, RBBP8, RBM38, RBM8A, RBX1, RC3H2, RCL1, RCOR3, REEP4, RELL1, RELN, RETREG2, REXO2, RFESD, RFLNB, RFNG, RFX3, RGCC, RGS10, RGS6, RHAG, RHBDD1, RHCE, RHD, RHEB, RHOBTB3, RIDA, RILP, RIOK3, RIPOR3, RLIG1, RMC1, RMDN3, RMND5A, RNF10, RNF11, RNF115, RNF123, RNF14, RNF152, RNF175, RNF182, RNF187, RNF19A, RNF5, ROGDI, RPA1, RPGR, RPIA, RPL36AL, RPS6KB2, RSRC1, RSU1, RUNDC3A, SACK1A, SACK1F, SDE2, SEC14L4, SEC62, SECISBP2, SELENBP1, SELENOK, SELENOP, SEMA7A, SENP6, SEPTIN2, SERBP1, SERF2, SERTAD2, SESN3, SFRP2, SGIP1, SGO1, SGO2, SH3BGRL, SH3GL1, SH3GLB2, SHARPIN, SHISA4, SHISA7, SHLD1, SIAE, SIAH2, SIK3, SKP1, SLC14A1, SLC16A1, SLC18B1, SLC1A5, SLC22A16, SLC22A23, SLC25A37, SLC25A38, SLC25A39, SLC25A51, SLC2A1, SLC2A4, SLC38A5, SLC43A1, SLC48A1, SLC4A1, SLC6A19, SLC6A8, SLC6A9, SLC7A1, SLC7A5, SLF1, SLFN14, SMIM1, SMIM24, SMIM5, SMOX, SNCA, SNF8, SNX22, SNX3, SOD1, SORBS1, SOX6, SPECC1, SPMAP2L, SPRYD7, SPSB3, SPTA1, SPTB, SRRD, SRSF8, SRXN1, SSBP3, SSNA1, SSX2IP, ST13, ST3GAL1, ST6GALNAC4, ST7, STAM, STAU1, STEAP3, STIL, STK11, STK17A, STMP1, STOM, STOML2, STRADB, STRAP, STX18, STX2, SUDS3, SVBP, TAB3, TAL1, TANGO2, TAX1BP1, TBC1D17, TBC1D22B, TBC1D25, TBCEL, TBL1XR1, TBPL1, TCEA1, TCEANC, TCF3, TCP11L2, TEC, TECTA, TENT2, TENT5C, TERF2IP, TESC, TEX2, TFDP1, TFDP2, TFPI, TFR2, TFRC, TGM2, THEM5, THOC7, TIAL1, TIMM23, TLCD4, TLN2, TM7SF2, TMC5, TMCC2, TMEM14B, TMEM14C, TMEM158, TMEM183A, TMEM245, TMEM63B, TMEM86B, TMEM9B, TMOD1, TMPRSS9, TMT1A, TNS1, TNXB, TOP1, TPGS2, TPM1, TRAK2, TRIM10, TRIM23, TRIM58, TRIP12, TRIR, TROAP, TSC1, TSPAN17, TSPAN5, TSPAN7, TSPO2, TSPYL1, TTC33, TTL, TTPAL, TUBB2A, TUBB2B, TXNDC16, TXNL1, TXNRD2, UBA52, UBAC1, UBALD1, UBAP2, UBB, UBE2E3, UBE2H, UBE2K, UBE2M, UBE2O, UBFD1, UBL7, UBN2, UBQLN1, UBR4, UBR5, UBXN10, UBXN6, UBXN7, UCP2, UGGT1, UHMK1, UNC45A, UQCR11, UROD, UROS, USP12, USP33, USP34, USP7, USP9X, VAMP7, VCF1, VCF2, VEPH1, VPS28, VPS37A, VTI1B, VWCE, WASF2, WBP2, WDHD1, WDR13, WDR26, WDR31, WDR45, WDR48, WDR49, WDR83OS, WIPI1, WIPI2, WNK1, XG, XK, XPO7, XPR1, YBX1, YBX3, YIPF2, YIPF6, YOD1, YPEL2, YPEL3, YPEL4, YY1, YY1AP1, ZBTB44, ZDHHC2, ZER1, ZFAND2B, ZFAND4, ZFAND6, ZFYVE21, ZMAT2, ZNF346, ZNF428, ZNF451, ZNF653, ZNF777, ZNF79, ZNRF1, ZRANB1, ZUP1

Column: mmc2.csv--Unnamed_3
Genes (138): ANLN, ARHGAP11A, ASPM, AURKB, BATF, BIRC5, BUB1, BUB1B, CCNA2, CCNB2, CCNF, CDC20, CDC25A, CDC45, CDC6, CDCA2, CDCA3, CDCA5, CDCA7, CDCA8, CDK1, CDT1, CENPF, CEP55, CHEK1, CIT, CKAP2L, CLSPN, DEPDC1B, DHFR, DTL, E2F1, E2F7, E2F8, ESCO2, ESPL1, EXO1, FANCI, FEN1, FOXM1, GINS1, GINS2, GTSE1, H1-2, H1-4, H1-5, H2AC11, H2AC12, H2AC13, H2AC14, H2AC15, H2AC16, H2AC17, H2AC18, H2AC19, H2AC21, H2AC4, H2AC8, H2AX, H2BC10, H2BC11, H2BC12, H2BC12L, H2BC13, H2BC14, H2BC15, H2BC17, H2BC3, H2BC5, H2BC6, H2BC7, H2BC8, H2BC9, H3C1, H3C11, H3C12, H3C13, H3C14, H3C15, H3C7, H3C8, H4C1, H4C11, H4C12, H4C9, HASPIN, HJURP, HMGB3, KIF11, KIF18B, KIF20A, KIF23, KIF2C, KIF4A, KIFC1, KPNA2, MCM10, MCM2, MCM4, MCM6, MKI67, MYBL2, NCAPH, NEK2, NUF2, ORC1, PCNA, PKMYT1, PLK1, PLK4, POLQ, PRC1, PTTG1, RACGAP1, RAD51, RAD54L, RECQL4, RRM2, SHCBP1, SKA1, SLC1A4, SPAG5, SPC24, SPC25, STMN1, TCF19, TICRR, TK1, TOP2A, TPX2, TRIP13, TTK, TUBG1, TYMS, UBE2S, UHRF1, WDR62, ZWINT

Column: mmc2.csv--Unnamed_4
Genes (47): AGTPBP1, ARHGAP15, ASH1L, CD46, CLK1, CUL3, DCP2, DDX3X, DOCK11, FAM91A1, FBXO11, GPCPD1, HBP1, HERC4, INTS6, IRAG2, ITPR2, KMT5B, N4BP2L2, NIPBL, PIK3C3, PKN2, PNISR, PPP6R3, PTPRC, RAB18, RAPGEF2, RB1CC1, RBM39, SBNO1, SCLT1, SETD2, SF3B1, SNX13, STAG1, STX7, TOPORS, TPR, TRAPPC8, UBE2W, UBR2, USP15, USP48, VPS8, WAPL, ZFC3H1, ZNF638

Column: mmc2.csv--Unnamed_5
Genes (45): ACOT11, ACSF2, ACSM3, ADORA3, ALOX15, ASB2, BACE2, BRI3BP, CACNG6, CACNG8, CAMK1, CCR3, CLC, CNR2, CYSLTR2, EEF2K, EPN2, FRRS1, GIPR, GPR82, HRH4, IDO1, IL33R, IL5RA, KCTD15, KSR1, LGALS12, MFSD6L, OLIG1, OLIG2, P2RY2, PIK3R6, PLAAT5, PMP22, PRSS33, PTGDR2, RAB44, RPS6KA2, SIGLEC8, SLC29A1, SLC4A8, SMPD3, SORD, SPNS3, SRGAP3

Column: mmc2.csv--Unnamed_6
Genes (45): AKAP17A, ANKRD11, ANKRD44, ARHGAP4, ARID1A, ARSA, BAZ2A, CIC, CNOT3, CORO7, CSNK1G2, DENND4B, EXOC3, FAM193B, FRMD8, GAK, GATAD2B, GGA3, HDAC7, JARID2, KMT2B, MECP2, PGGHG, PHYKPL, PLCB2, PLEC, POLR2A, PRRC2A, RAVER1, RFX1, RXRB, SETD1B, SF3A1, SKIC2, SPEN, STK10, TAOK2, TEP1, TNFRSF14, TNRC6B, USP19, ZC3H4, ZMIZ1, ZNF384, ZZEF1

Column: mmc2.csv--Unnamed_7
Genes (58): ADA2, AHR, ARHGAP31, ARHGEF10L, BLTP2, BMF, CARD9, CD1D, CD86, CLMN, CPVL, CSF1R, CST3, DPYSL2, EIF4EBP1, ENG, FGD2, GIMAP8, GPBAR1, GRK3, GSTP1, HMOX1, IQSEC2, KLF4, LRP1, MAN2B1, MPEG1, MS4A14, MS4A7, MTMR11, MYCL, NAGA, NCOR2, NRROS, OAF, P2RX7, PLA2G7, PLD3, PLXNB2, PLXND1, POU2F2, RASSF4, RNH1, RPS6KA4, SCIMP, SELENON, SH3TC1, SLC27A1, SLC2A6, SLC37A2, SLC7A7, SNX30, TGFBI, TTC7A, TTYH3, UBXN11, ZFHX3, ZNF385A

Column: mmc2.csv--Unnamed_8
Genes (46): ADRM1, APH1A, ARHGDIA, BCL7B, C5orf15, CCDC71, CDK2AP2, CFL1, CMTM3, CORO1B, EIF4H, EMP3, FBXW5, HNRNPF, HPS6, IRAK1, ISG20L2, KDELR1, LRRC59, LYPLA2, MAPK1IP1L, NACC1, OTUB1, PEF1, PFN1, PPP1CA, PRCC, PSMB2, PSMC4, PTPN18, RAB8A, RBM42, RIC8A, SDF4, SEC13, SEC23B, SGTA, SLC35F6, SNRPB, SURF4, SYNGR2, SZRD1, TINF2, TMEM219, TMEM250, TNFSF12
